Paper: PMC8722767
Source: Rummagene, which extracts columns of genes from supplementary tables. Genes are given as human symbols even where the study used another organism, and not in the table's order.

Column: ijmm-49-02-05075.nxml--Abbreviation
Caption: sequelae. A list of the 'canonical' and potential cell entry mediators is provided in **Table I**  Genes related to SARS-CoV-2 entry into host cellsACE2TMPRSS2 TMPRSS4NRP1TLR4KIM1BSG/CD147HSPA5/GRP78ADAM17
Genes (5): ACE2, TLR4, HAVCR1, NRP1, ADAM17
